Paper: PMC4018400
Gene lists read by software from the paper's tables and supplementary files (Rummagene). Names were converted to human gene symbols, whatever the organism studied; row order is not kept.

Column: pone.0097471.s006.doc-0-Gene_name
Caption: **Table S5**  Primers for quantitative real-time PCR. Primer set was designed based on each identified gene sequence of transcriptome library by Primer Primer 5.0.(DOC)  Click here for additional data file
Genes (12): IFIH1 IRF3 IRF7 MX1 PLK3 RSAD2 STAT1 STAT3 STAT6 TBK1 TLR3 TRAF3
